Paper: PMC6467950
Source: Rummagene, which extracts columns of genes from supplementary tables. Genes are given as human symbols even where the study used another organism, and not in the table's order.

Column: fcimb-09-00097.nxml--Gene_I_D
Caption: between our data sets, we utilized the “Diseases and Functions” downstream analysis on IPA (**Table 5**)  Predicted contribution of DE genes in R. conorii- and R. montanensis-THP-1 macrophages for transcription based on “Diseases and Functions” category by IPATHP-1 MACROPHAGES INFECTED WITH R. conoriiAGTATF3BCL3BCL6BHLHE40BTG2CCL3CCR1CDKN1ACEBPDCITED2CREB5CSRNP1CXCL3E2F7ECM1EDN1EGR1EGR2EGR4ELANEENGETS2FOSFOSBFOSL1H1F0ID1IER2IER5IL1AIL1BJUNKDM6BKLF2KLF6KLF10LCP2LPAR2MAFFMID1IP1MIR223MSCMXD1MYCNAMPTNFE2L2NFIL3NFKB2NFKBIANFKBIZNOCTNOTCH1OSMPCDH11YPDGFBPHB2PLK3PRDM1PTGER4PTGES3RBBP8RELRETRHOBRIPK2SGK1SMAD1SMAD7SNAI1SOCS3SOD2TIMP1TIMP3TNFTRAF1ZBTB5ZC3H12AZFP36ZNF536ZNF692THP-1 MACROPHAGES INFECTED WITH R. montanensisKLF5NR2F2TNFSF11
Genes (83): AGT, ATF3, BCL3, BCL6, BHLHE40, BTG2, CCL3, CCR1, CDKN1A, CEBPD, CITED2, CREB5, CSRNP1, CXCL3, E2F7, ECM1, EDN1, EGR1, EGR2, EGR4, ELANE, ENG, ETS2, FOS, FOSB, FOSL1, H1-0, ID1, IER2, IER5, IL1A, IL1B, JUN, KDM6B, KLF10, KLF2, KLF5, KLF6, LCP2, LPAR2, MAFF, MID1IP1, MSC, MXD1, MYC, NAMPT, NFE2L2, NFIL3, NFKB2, NFKBIA, NFKBIZ, NOCT, NOTCH1, NR2F2, OSM, PCDH11Y, PDGFB, PHB2, PLK3, PRDM1, PTGER4, PTGES3, RBBP8, REL, RET, RHOB, RIPK2, SGK1, SMAD1, SMAD7, SNAI1, SOCS3, SOD2, TIMP1, TIMP3, TNF, TNFSF11, TRAF1, ZBTB5, ZC3H12A, ZFP36, ZNF536, ZNF692

Column: Table_3.DOCX-0-Gene_I_D
Caption: labeling: 1-B2M; 2-BTG2; 3-CD69; 4-EGR1; 5-EMC7; 6-G6PD; 7-IER3; 8-KLF10; 9-MTRNR2L6; 10-OTUD1; 11-PP1R15A. See also **Table S3**  Click here for additional data file
Genes (9): B2M, BTG2, CD69, EGR1, EMC7, G6PD, IER3, KLF10, OTUD1

Column: Table_11.xlsx-Sheet_A-Gene_I_D
Caption: are in red and with transcriptional repressor activity (GO:0001227) are in blue. See also **Table S11**  Click here for additional data file
Genes (47): ADRB2, ATF3, BCL3, CCNL1, CCNL2, CEBPD, CITED2, CITED4, CSRNP1, E2F7, EDN1, EGR1, EGR2, ENG, ETS2, FOS, FOSB, FOSL1, IL1A, IL1B, IL23A, JUN, JUNB, JUND, KDM6B, KLF2, KLF5, MAFF, MYC, NAMPT, NFE2L2, NFKB2, NFKBIA, NLRP3, NOTCH1, OSM, OSR2, PLAGL2, REL, RIPK2, SERTAD1, SLC40A1, SMAD1, SMAD7, TNF, TNFSF11, ZC3H12A

Column: Table_11.xlsx-Sheet_B-Gene_I_D
Caption: are in red and with transcriptional repressor activity (GO:0001227) are in blue. See also **Table S11**  Click here for additional data file
Genes (36): ATF3, BCL6, BHLHE40, BTG2, CITED2, E2F7, EDN1, EGR1, ELANE, ENG, ETS2, ETV3, FOSB, ID1, JUNB, JUND, KLF10, KLF5, MSC, MXD1, MYC, NFIL3, NFKB2, NOTCH1, NR2F2, OSR2, PLK3, PRDM1, RBBP8, REL, SMAD7, SNAI1, TNF, ZFP36, ZNF536, ZNF565

Column: Table_4.XLSX-Sheet_A-OFFICIAL_GENE_SYMBOL
Caption: gene expression per experimental condition, four different groups of genes were identified (Figure 2A; **Table S4**)  Click here for additional data file
Genes (39): ANKRD30BL, ATF3, BLTP3A, BTG2, CCL20, CCL3, CCL3L3, CCL4L2, CCN2, CD69, CD83, CXCL1, CXCL3, CXCL8, DUSP1, DUSP2, EDN1, EGR1, G0S2, GEM, HCAR3, IER3, IL1B, JUN, JUNB, KLF10, MBTPS2, NFKBIA, NFKBIZ, OTUD1, PPP1R15A, PTGS2, RBBP8, SPACA6, TNF, TNFAIP3, TNFSF15, ZC3H12A, ZFP36

Column: Table_4.XLSX-Sheet_B-OFFICIAL_GENE_SYMBOL
Caption: gene expression per experimental condition, four different groups of genes were identified (Figure 2A; **Table S4**)  Click here for additional data file
Genes (253): ABCB6, ACKR3, ADAMTS14, ADAMTS15, ADGRE5, ADGRG1, ADRB2, AGT, AHNAK, ALG3, ANO7, ANPEP, ARL5B, ARRDC3, ASTL, B3GNT5, BCL2A1, BCL3, BCL6, BHLHE40, BRSK2, C11orf96, C16orf54, C2orf92, CALU, CATSPERE, CCDC146, CCNL1, CCNL2, CCR1, CCRL2, CD14, CD180, CD1D, CDKN1A, CDO1, CEBPD, CFAP206, CHMP1B, CHST14, CITED2, CITED4, CKS2, CLDN15, COL8A2, COMMD6, CPNE6, CREB5, CSRNP1, CTSG, DCHS1, DDIT4, DNAAF1, DUSP10, DUSP5, DUSP8, E2F7, ECM1, EGFL7, EGR2, EGR4, EHD1, EIF1, ELANE, ENG, EPHB2, EPOP, ETS2, ETV3, F3, FBN2, FLOT1, FOS, FOSB, FOSL1, FTH1, FUCA1, GADD45B, GARIN4, GARNL3, GBA1, GBP1, GBP2, GP1BB, GRIN2D, H1-0, H1-10, H3-3B, H4C5, HCAR2, HID1, ICAM1, ID1, IER2, IER5, IL1A, IL23A, JADE3, JRKL, JUND, KCNA3, KDM6B, KLF2, KLF6, KLHL23, KPNA3, LCP2, LGALS3BP, LMF2, LOXL4, LPAR2, LRRC32, MAFF, MAN2A2, MARCKS, MBD5, MBOAT7, MCL1, ME3, METTL17, MID1IP1, MLNR, MLPH, MRM1, MSC, MXD1, MYBPC3, MYC, MYO7A, MZT1, NAMPT, NDE1, NFE2L2, NFIL3, NFKB2, NFKBIE, NID1, NINJ1, NLRP3, NOCT, NOMO3, NOTCH1, NPIPB3, NPTX1, NUAK2, NUDT15, NUP210, ORAI1, OSM, OSR2, OSTF1, P2RX1, PCDH11Y, PDGFB, PHB2, PHLDA1, PIM3, PKDCC, PLAGL2, PLAU, PLEK, PLIN2, PLK3, PMAIP1, PNRC1, PODXL, PPP1R14C, PRDM1, PRTN3, PTGER4, PTGES3, PTX3, RASGEF1B, RCN3, REEP4, REL, RET, RGS1, RGS16, RGS2, RHBDL1, RHOB, RIPK2, RND3, RNF19B, RRAD, RUFY3, SAT1, SCARB1, SCG2, SDC4, SDE2, SEMA4C, SEMA6B, SERTAD1, SGK1, SHISA2, SIGMAR1, SLC12A9, SLC16A13, SLC22A16, SLC22A31, SLC25A3, SLC29A1, SLC2A6, SLC30A1, SLC33A2, SLC35F5, SLCO2B1, SLX1A, SMAD1, SMAD7, SNAI1, SNN, SOCS3, SOD2, SOWAHD, SPINT1, STX11, TBC1D3L, TBCC, TICAM1, TIMP1, TIMP3, TM9SF4, TMBIM1, TMEM121B, TMEM185B, TMEM201, TMEM259, TNFAIP2, TNFAIP8, TNFSF9, TPBG, TRAF1, TRIB1, TSPAN33, TUBB2A, TUBGCP6, UBE3D, UQCRHL, VSIG4, XIRP1, YJU2B, YRDC, ZBTB10, ZBTB5, ZC3H12C, ZFP36L1, ZNF536, ZNF565, ZNF692, ZNF697

Column: Table_8.DOCX-0-Gene_I_D
Caption: signaling process were found in increased abundance only in cells infected with R. conorii (**Table S8**)  Click here for additional data file
Genes (6): CDKN1A, IL23A, MCL1, MYC, OSM, SOCS3

Column: Table_9.DOCX-0-Gene_I_D
Caption: the 19 DE genes showing altered abundance in R. conorii-infected cells only (Figure 5; **Table S9**)  Click here for additional data file
Genes (19): BCL2A1, BCL3, CDKN1A, CITED2, DUSP1, ID1, IER3, MCL1, MYC, NFKBIA, NUAK2, PHB2, PIM3, PLK3, RIPK2, SOCS3, SOD2, TIMP1, TNFAIP8

Column: Table_2.XLSX-R_montanensis_vs_uninfected-OFFICIAL_GENE_SYMBOL
Caption: are represented in red and green, respectively (FDR < 0.05). See also Tables S1, **S2**  Click here for additional data file
Genes (48): ANKRD30BL, ATF3, BLTP3A, BTG2, CCL20, CCL3, CCL3L3, CCL4L2, CCN2, CD69, CD83, CXCL1, CXCL3, CXCL8, DUSP1, DUSP2, EDN1, EGR1, G0S2, GEM, HCAR3, IER3, IL1B, JUN, JUNB, KLF10, KLF5, MBTPS2, NFKBIA, NFKBIZ, NR2F2, NSRP1, OTUD1, PLCB1, PPP1R15A, PTGS2, RBBP8, RGS6, SLC40A1, SPACA6, TMC5, TNF, TNFAIP3, TNFSF11, TNFSF15, ZC3H12A, ZFP36, ZNF813

Column: Table_1.XLSX-R_conorii_vs_Uninfected-OFFICIAL_GENE_SYMBOL
Caption: decreased abundance are represented in red and green, respectively (FDR < 0.05). See also **Tables S1**  Click here for additional data file
Genes (292): ABCB6, ACKR3, ADAMTS14, ADAMTS15, ADGRE5, ADGRG1, ADRB2, AGT, AHNAK, ALG3, ANKRD30BL, ANO7, ANPEP, ARL5B, ARRDC3, ASTL, ATF3, B3GNT5, BCL2A1, BCL3, BCL6, BHLHE40, BLTP3A, BRSK2, BTG2, C11orf96, C16orf54, C2orf92, CALU, CATSPERE, CCDC146, CCL20, CCL3, CCL3L3, CCL4L2, CCN2, CCNL1, CCNL2, CCR1, CCRL2, CD14, CD180, CD1D, CD69, CD83, CDKN1A, CDO1, CEBPD, CFAP206, CHMP1B, CHST14, CITED2, CITED4, CKS2, CLDN15, COL8A2, COMMD6, CPNE6, CREB5, CSRNP1, CTSG, CXCL1, CXCL3, CXCL8, DCHS1, DDIT4, DNAAF1, DUSP1, DUSP10, DUSP2, DUSP5, DUSP8, E2F7, ECM1, EDN1, EGFL7, EGR1, EGR2, EGR4, EHD1, EIF1, ELANE, ENG, EPHB2, EPOP, ETS2, ETV3, F3, FBN2, FLOT1, FOS, FOSB, FOSL1, FTH1, FUCA1, G0S2, GADD45B, GARIN4, GARNL3, GBA1, GBP1, GBP2, GEM, GP1BB, GRIN2D, H1-0, H1-10, H3-3B, H4C5, HCAR2, HCAR3, HID1, ICAM1, ID1, IER2, IER3, IER5, IL1A, IL1B, IL23A, JADE3, JRKL, JUN, JUNB, JUND, KCNA3, KDM6B, KLF10, KLF2, KLF6, KLHL23, KPNA3, LCP2, LGALS3BP, LMF2, LOXL4, LPAR2, LRRC32, MAFF, MAN2A2, MARCKS, MBD5, MBOAT7, MBTPS2, MCL1, ME3, METTL17, MID1IP1, MLNR, MLPH, MRM1, MSC, MXD1, MYBPC3, MYC, MYO7A, MZT1, NAMPT, NDE1, NFE2L2, NFIL3, NFKB2, NFKBIA, NFKBIE, NFKBIZ, NID1, NINJ1, NLRP3, NOCT, NOMO3, NOTCH1, NPIPB3, NPTX1, NUAK2, NUDT15, NUP210, ORAI1, OSM, OSR2, OSTF1, OTUD1, P2RX1, PCDH11Y, PDGFB, PHB2, PHLDA1, PIM3, PKDCC, PLAGL2, PLAU, PLEK, PLIN2, PLK3, PMAIP1, PNRC1, PODXL, PPP1R14C, PPP1R15A, PRDM1, PRTN3, PTGER4, PTGES3, PTGS2, PTX3, RASGEF1B, RBBP8, RCN3, REEP4, REL, RET, RGS1, RGS16, RGS2, RHBDL1, RHOB, RIPK2, RND3, RNF19B, RRAD, RUFY3, SAT1, SCARB1, SCG2, SDC4, SDE2, SEMA4C, SEMA6B, SERTAD1, SGK1, SHISA2, SIGMAR1, SLC12A9, SLC16A13, SLC22A16, SLC22A31, SLC25A3, SLC29A1, SLC2A6, SLC30A1, SLC33A2, SLC35F5, SLCO2B1, SLX1A, SMAD1, SMAD7, SNAI1, SNN, SOCS3, SOD2, SOWAHD, SPACA6, SPINT1, STX11, TBC1D3L, TBCC, TICAM1, TIMP1, TIMP3, TM9SF4, TMBIM1, TMEM121B, TMEM185B, TMEM201, TMEM259, TNF, TNFAIP2, TNFAIP3, TNFAIP8, TNFSF15, TNFSF9, TPBG, TRAF1, TRIB1, TSPAN33, TUBB2A, TUBGCP6, UBE3D, UQCRHL, VSIG4, XIRP1, YJU2B, YRDC, ZBTB10, ZBTB5, ZC3H12A, ZC3H12C, ZFP36, ZFP36L1, ZNF536, ZNF565, ZNF692, ZNF697

Column: Table_6.XLSX-Sheet_A-Gene_I_D
Caption: (hsa04668) signaling in THP-1 cells infected with R. conorii and R. montanensis (Figure 3; **Table S6**)  Click here for additional data file
Genes (33): ADGRE5, BCL6, CCL20, CCL3, CCL3L3, CCL4L2, CCR1, CCRL2, CD14, CD180, CDO1, CXCL1, CXCL3, CXCL8, ECM1, FOS, IL1A, IL1B, IL23A, NFE2L2, NFKB2, NFKBIZ, NLRP3, PTGS2, PTX3, REL, RIPK2, SCG2, SMAD1, TICAM1, TNF, TNFAIP3, ZC3H12A

Column: Table_6.XLSX-Sheet_B-Gene_I_D
Caption: (hsa04668) signaling in THP-1 cells infected with R. conorii and R. montanensis (Figure 3; **Table S6**)  Click here for additional data file
Genes (11): CCL3, CCL3L3, CCL4L2, CD14, CXCL8, FOS, IL1B, JUN, NFKBIA, TICAM1, TNF

Column: Table_6.XLSX-Sheet_C-Gene_I_D
Caption: (hsa04668) signaling in THP-1 cells infected with R. conorii and R. montanensis (Figure 3; **Table S6**)  Click here for additional data file
Genes (16): BCL2A1, CCL4L2, CD14, CXCL8, GADD45B, ICAM1, IL1B, NFKB2, NFKBIA, PLAU, PTGS2, TICAM1, TNF, TNFAIP3, TNFSF11, TRAF1

Column: Table_6.XLSX-Sheet_D-Gene_I_D
Caption: (hsa04668) signaling in THP-1 cells infected with R. conorii and R. montanensis (Figure 3; **Table S6**)  Click here for additional data file
Genes (17): BCL3, CCL20, CREB5, CXCL1, CXCL3, EDN1, FOS, ICAM1, IL1B, JUN, JUNB, NFKBIA, PTGS2, SOCS3, TNF, TNFAIP3, TRAF1

Column: Table_7.DOCX-0-Gene_I_D
Caption: (r = 0.7786, N = 8, P value (two-tailed test) < 0.05) (Figure S2; **Table S7**)  Click here for additional data file
Genes (8): BCL3, CCL3, CCL4L2, CXCL3, ICAM1, IL1A, NFKBIA, PTGS2
